Source: Rummagene, which extracts columns of genes from supplementary tables. Genes are given as human symbols even where the study used another organism, and not in the table's order.

Genes (49): PAMR1, SLFN11, COL6A3, FGF7, SULF1, IL6, FAP, FLRT2, LY96, LUM, DDR2, PDGFRA, THBS2, IFITM3, EDIL3, WNT5A, DCN, INHBA, CDH11, SNAI2, POSTN, GLT8D2, CDH13, LAMA4, COL1A2, ADGRL4, SPARC, SERPING1, MMP2, GREM1, CEMIP, ZNF253, PTGIS, LOX, SLIT2, CDK14, NID1, PRRX1, IGFBP5, PXDN, DOK5, TIMP3, MME, DPP4, CDH6, SERPINB2, SERPINF1, COL1A1, BGN
Column: biomolecules-11-00378.nxml--Symbol
Caption: derived growth factor receptor alpha (PDGFRA), and fibroblast growth factor 7 (FGF7), were downregulated (**Table 2**)  The 100 most downregulated genes expressed by ELC after the MET from human lung fibroblasts are listed. Fold change for each gene is indicated; symbol and gene name are in progressive order of expressionJAM2FLNCCOL3A1FMODXYLT1ENGPCDH18MAN1A1TRPS1ZNF737EGR1MIR145ARID5BFAM26EHAS2IRAK3LHFPL6PDCD1LG2TNFRSF11BZNF83MMP14NDNFTNCANTXR2FBN1PTGS1CRYABITGB3DSELPDGFRBEFEMP2MMP3KGFLP1LOC100288114ANGPTL2IFITM1ZFPM2ENPP2EDNRAOLFML3ADAMTS6EPB41L3PDE5AMFAP4CRISPLD2NEXNSNORD113-4DNAJC15ZEB2FN1

Genes (46): DSEL, LHFPL6, ANGPTL2, IFITM1, TRPS1, CALHM5, FBN1, IRAK3, PDE5A, PCDH18, FLNC, PDCD1LG2, COL3A1, OLFML3, ZEB2, ENG, ARID5B, PDGFRB, ITGB3, MMP14, FMOD, EPB41L3, ANTXR2, ZFPM2, EFEMP2, MFAP4, MMP3, ADAMTS6, PTGS1, TNFRSF11B, NEXN, MAN1A1, EDNRA, CRISPLD2, TNC, ENPP2, ZNF737, HAS2, DNAJC15, EGR1, XYLT1, FN1, NDNF, CRYAB, ZNF83, JAM2
Column: biomolecules-11-00378.nxml--Symbol_1

Paper: PMC8000192
